Paper: PMC8724684
Gene lists read by software from the paper's tables and supplementary files (Rummagene). Names were converted to human gene symbols, whatever the organism studied; row order is not kept.

Column: Table1.XLS-Sheet1-Table_S1_Glutamine_metabolism-associated_genes
Caption: Click here for additional data file
Genes (41): UROC1 MTHFS GLS GCLM SLC1A3 ALDH18A1 SLC38A2 AMDHD1 GLUD1 SLC38A3 ALDH5A1 AADAT HAL GOT1 NAGS FPGS GLS2 FTCD SLC7A6 GLUL SLC7A5 PRODH2 GAD2 GGT1 OAT SLC38A5 ALDH4A1 SLC6A19 TAT GAD1 SLC7A8 SLC6A14 GCLC GOT2 SLC1A5 SLC6A15 SLC38A7 PRODH GLUD2 GAPDH SLC38A1
